Paper: PMC3554851
Source: Rummagene, which extracts columns of genes from supplementary tables. Genes are given as human symbols even where the study used another organism, and not in the table's order.

Column: nihms408118.nxml--Right_Gene
Caption: that we had anticipated a priori would be associated with the cytokine induced phenotypes (**Table 2**)  Genes anticipated a priori to be associated with Pam3CSK4-induced IL-6 phenotype1RNF175intergenicIKDLEC1FOXRED1
Genes (5): FAM114A1 TLR1 TLR10 TLR6 TMEM156

Column: nihms408118.nxml--Gene
Genes (7): CD14 IRAK4 LY96 MYD88 NFKB1 TIRAP TLR2
